Paper: PMC3490149
Gene lists read by software from the paper's tables and supplementary files (Rummagene). Names were converted to human gene symbols, whatever the organism studied; row order is not kept.

Column: elife00068s001.xls-1A-Protein
Caption: either 8% or 12% SDS-PAGE gels. Blots were probed with primary antibodies (listed in **Supplementary file 1A**)  List of antibodies, primer sequences and siRNA/shRNAs used in this study. (A) List of antibodies used in this study. (B) Primers sequences for qRT-PCR, ChIP and ChIP-chip validation experiments. (C) Sequences of synthesized siRNAs, and clone ID numbers for shRNAs obtained from Open Biosystems (the luciferase siRNA sequence was previously reported (Elbashir et al., 2001)).DOI: http://dx.doi.org/10.7554/eLife.00068.026
Genes (22): TAF1, TAF6, NES, TAF9, RAB2A, TAF13, MED28, TAF12, TAF4, MED18, TAF11, DNMBP, TAF5, TAF8, TAF7, TAF3, TBP, POU5F1, GTF2B, ACTB, TAF2, TAF10

Column: elife00068s001.xls-1B-Gene
Genes (65): AAAS, NANOG, ESR2, APOBEC3G, TAF12, EIF3C, SF3B1, CCNT2, SFPQ, GOLGA6A, SOX1, MATR3, GRN, TAF8, TAF1, FSCN1, TAF13, RNF123, AFP, TAF3, GAPDH, BRD2, TAF5, NECAP2, TP53, XIAP, TRIB1, LENG1, SLC25A3, TAF9, NAB1, TAF11, TAF4, MPI, TAF6, PCNA, SMG9, FIZ1, FUS, APOE, NFYC, ZIC3, ATG4A, POU5F1, TAF2, EXOSC3, TAF7, DDTL, GAB1, CCND2, TAF10, IFRD1, IGF2, MORF4L2, SOX2, KLF4, SUOX, NES, MST1, CGB7, PTMA, MED17, EEF1A1, DPPA4, CHD9
